Paper: PMC13525397
Source: Rummagene, which extracts columns of genes from supplementary tables. Genes are given as human symbols even where the study used another organism, and not in the table's order.

Column: HIPO-36-0-s003.pdf-18-Target
Genes (6): GRIA1, GRIN2A, PER1, GRIN2B, GRIA2, GRIN1
